Gene lists read by software from the paper's tables and supplementary files (Rummagene). Names were converted to human gene symbols, whatever the organism studied; row order is not kept.

Genes (483): CIMAP1D C16orf90 LRRC66 POLR3K FAM162B SLC6A6 SP140 SCN4A NBPF4 OR51F1 RGL1 RASL12 METTL16 ACCS PLPP2 DUSP21 CREB3L4 CRYGC PRF1 ADAD2 ATP8B3 PIK3CD ANXA3 MAL GUCY2C SHISA2 ZNF316 KRTAP5-9 FGL2 GOLGA8A PPM1H CSDC2 PTRH1 CXCL3 HPX ZMYND10 EFCAB10 CCDC88B IRAK1BP1 FAM186B SRCIN1 FBXO9 SPNS3 ENOPH1 GALK1 ZNF565 GIMD1 CHRNB4 WIPF3 SLC1A1 ISX SMIM18 NPHS1 CLCA2 HSPA12B GLI4 GTF2A1 FOXD2 IL23A OTUB2 PAQR8 MNAT1 SLC52A3 KCNB1 PPP1R3E PLD2 CCDC142 RPL13 POMT1 TCTN1 GPR82 FCER2 RBMY1J LMTK3 RIPPLY2 NMNAT3 PEG3 POGLUT2 TMEM128 BTG3 MDGA1 SUPT20HL1 CLDN4 ZNF699 ERFE PRDM5 FOS PROZ TAFA3 LTK ZNF407 EID2B FMR1NB NHSL3 COL21A1 FARP2 ANOS1 PERM1 EDNRA TNN PIGO B3GALT1 PHOSPHO2-KLHL23 AFG2A C11orf91 YPEL3 CPNE7 PSMF1 IGIP SLC4A9 CNNM2 TPK1 TAP2 ALX4 MPPED2 MRPL30 DUSP1 REC8 TRPM2 MUC22 DBN1 ZNF385D BAX MORC3 SAA2 GNPNAT1 BRD2 FOXI2 CNGA2 BNIP1 COL8A2 ACER1 CYP27A1 COLGALT2 KRT27 FAIM2 PYGM WWP2 EYA1 ERG CILP SIGLEC8 PAGE1 CSF1R BHMT MED19 CENPB MCOLN3 NEU1 GRIN2D FGL1 PRSS2 CEACAM4 HLA-DOA GH2 MYOZ1 ANKRD1 YPEL2 TRMT5 CHI3L1 BTG2 H2AP CD177 PABPC1L YWHAH NCF2 MYO7A LMNTD2 BTN2A1 MROH2A KANSL3 SMAD7 FAM111A DHRS11 ZMYND12 ZNF703 SRD5A1 IFNL2 ZNF10 KLHL21 C19orf38 PLEKHF1 DLX3 ZBTB8B ZNF285 PIBF1 ADPRH PTOV1 ERICH1 TAOK3 TMEM235 ALDH3B1 OR6C2 ZNF510 PGPEP1L SLN NOX5 TCEANC2 SLC13A2 FAM114A2 PDYN TOX DMPK ADM SULT1E1 FRYL SRPX2 BEST2 CYP21A2 CCN2 DSEL CCN1 BMF JAKMIP1 IFNA5 IFNA14 ZSCAN23 TCHP TSHZ2 KIAA2013 MEIS1 IFRD1 IGFBP1 ARHGEF4 HYAL2 ZNF501 CCDC24 ZG16 MRPL20 ADAMTSL4 ERICH6 OCA2 FZD7 GZMM MEP1A CTAGE1 RAB6C MAP7D1 PCDH19 OR2A2 CST4 TRIM49B C1R RAB44 CDK5R1 TRIM63 RNF40 LRRC37A2 TTC13 ACVR1C PCDH17 RHEBL1 APOBEC3D PLA2G12A DLG3 BASP1 GJD4 PCDHB11 FYB1 ZXDA SEMA3D CERS4 KRTAP17-1 FBXL13 CCL13 MPLKIP RNASE6 LMNB2 GALT HEXA TC2N CRYAA OR5B12 GOLGA8J RUNX3 CLVS2 GRHL2 TRPM6 AKAP12 PLEKHJ1 MRGBP HLA-DRB4 ZSCAN10 GPA33 LDB1 C1orf105 NHLH2 PLEKHA7 LIPT2 FOXC2 ART3 CLDN20 XKRX OR2T34 DGCR6 TUBB6 C6orf120 IGSF3 ANKRD34A FLG2 GUCY1B1 AGTPBP1 GIGYF1 CSTF2T ITGB2 ZNF471 RHOXF1 BRSK1 UNC5A DPH7 TMPRSS6 HRC OR4S2 SLC5A9 FAM135A TCEAL3 CELF5 CYP2F1 OPRPN KRTAP4-3 SLC13A5 TNS4 SPHK2 CIMAP3 HSPA1B DCAF12L1 EBLN1 CRY2 ZNF697 NLRP4 PLA2G7 GATD1 RAB3C CSAG1 SCARF2 NEUROD2 CARTPT H2AC13 CCDC13 MIDEAS ERICH2 GOLGA8S LCP2 TPRG1 FGF3 UBD SPDEF SPINDOC OR4E2 AKR1C2 RELL1 TSC22D1 IRF1 PEX5 SPEG MFAP5 LHX8 PDZK1IP1 SLC6A14 RLIG1 MPEG1 EVI5L METTL21C KLF17 PRICKLE3 CT47B1 RIOX2 PLEKHB1 ZAN TNS2 MYO5C NOP9 CYP4F8 GABPA GOLGA6L7 DUSP2 SEC14L2 FOXO1 ZNF584 AKAP6 DAB1 CACNG6 ACOT12 CLDN12 CTAGE6 TMED9 AUH VNN1 HELZ2 AFAP1L1 CFAP251 CYP2D6 OR2AJ1 CDC42BPG OPTC PET100 LOXL4 ZIC5 PFKFB3 RS1 ZFYVE21 TRIM31 PHOX2A SPINK5 EPHB2 IRF9 RBFA PIM2 ETS1 RALGPS2 NRN1L POU5F2 HSPA1A PLEKHH3 MAGEA2 ABHD13 ACSL5 ATRN RHCG PHKA1 RTP5 MYF6 PDE3B EFHC2 TULP1 PBX1 JAK1 PPP1R13L BICD2 ZNF337 TMEM252 ELF3 ZNF140 EGR1 SESN2 DOCK11 DENND6B STAC3 REX1BD DMRTC2 ASPHD2 DKK3 GPR20 SPPL2C KRT72 SMIM17 TNFAIP2 MOS TSPY4 KDM1B GADD45B FAM151B MS4A6E PCBD2 CLEC19A GC FAM90A10 PRB3 CFAP126 PLXND1 VPS72 SRC SVIL MBLAC2 IP6K1 RGL4 GSN IVD MT-ND6 RDH8 ISYNA1 UGP2 MAEL DERL3 B3GNT3 RPH3AL MAMDC4 GML ST8SIA2 C10orf88 PUS7L CHCHD1 GSTT2
Column: 42003_2022_3637_MOESM3_ESM.xlsx-Supplementary_Data_1-Unnamed_0
Caption: was applied, enabling the identification of 660 Affymetrix probes for genes co-regulated with PI3Kδ (3**1**)  Supplementary Data 1

Genes (32): PIK3CB ALB HNF4A BMP4 POU5F1 CYP1A2 PIK3CG CYP2D6 PIK3CA PROM1 NOTCH3 SMAD3 CDH2 SRC CYP3A7 NOTCH2 CRB3 RPLP0 TGFB1 CDK1 CDK4 FGFR2 PAX6 GAPDH CDK2 CDH1 KLF4 SMAD7 HPRT1 VIM PIK3CD NANOG
Column: 42003_2022_3637_MOESM6_ESM.xlsx-supplementary_data_4-Unnamed_1
Caption: cDNA Synthesis Kit (Thermo Fisher). The cDNA was analyzed by qPCR using the LightCycler **4**  Supplementary Data 4

Paper: PMC9314410
